Paper: PMC10817375 (part 4 of 4)
Source: Rummagene, which extracts columns of genes from supplementary tables. Genes are given as human symbols even where the study used another organism, and not in the table's order.

Column: aging-16-205363-s002.xlsx-READ-id
Genes (2200): AASS, ABAT, ABCA5, ABCB4, ABCD2, ABCG1, ABHD1, ABHD16A, ABHD17A, ABI3, ABL2, ABT1, ACACB, ACAD10, ACAD11, ACAP1, ACKR1, ACO1, ACOT4, ACOT7, ACOX1, ACP5, ACTL8, ACVR2A, ACVR2B, ADA, ADA2, ADAM15, ADAMDEC1, ADAMTSL2, ADAP2, ADGRA3, ADGRE1, ADGRE2, ADGRE3, ADGRG1, ADGRG3, ADGRG5, ADISSP, ADNP2, ADO, ADORA2A, ADPGK, ADSL, AEN, AFDN, AFF1, AFTPH, AGAP2, AGTRAP, AHNAK, AIF1, AIM2, AIMP2, AKAP11, AKAP6, AKAP9, AKIRIN2, AKNA, AKNAD1, ALOX5, ALOX5AP, ALYREF, AMACR, AMMECR1L, AMPD1, ANAPC13, ANAPC4, ANK1, ANK3, ANKH, ANKHD1, ANKK1, ANKRD17, ANKRD46, ANO4, ANO6, ANTXR2, ANXA9, AP1AR, AP2A1, AP5S1, APBA3, APBB1IP, APH1A, APLF, APOBEC3A, APOBEC3D, APOBEC3G, APOBEC3H, APOE, APOL1, APOL2, APOL3, APOL4, APOL6, APP, AQP7, AQP9, ARB2A, ARFGEF1, ARFGEF2, ARHGAP15, ARHGAP18, ARHGAP25, ARHGAP30, ARHGAP9, ARHGDIB, ARHGEF12, ARHGEF19, ARHGEF35, ARHGEF38, ARHGEF6, ARHGEF7, ARL4A, ARMC6, ARMCX3, ARRDC5, ARSD, ASB13, ASB2, ASF1B, ASIC3, ASPHD2, ASRGL1, ASS1, ATF7, ATG2B, ATIC, ATP1A1, ATP6V0A4, ATP6V0D2, ATP6V1C1, ATP9A, ATRX, ATXN3, ATXN7L1, ATXN7L3B, AURKB, B2M, B9D1, BAIAP2L1, BAIAP3, BAK1, BARD1, BATF2, BATF3, BAZ2B, BBS9, BCL2A1, BCL2L12, BCL3, BCLAF3, BCO1, BCO2, BCOR, BDH2, BECN1, BFSP2, BHLHE22, BICRAL, BID, BIRC3, BLK, BLTP1, BMAL2, BMP7, BMPR2, BOD1, BOD1L1, BPTF, BRAF, BRAP, BRD7, BRI3BP, BRWD1, BSPRY, BST2, BTBD8, BTK, BTN3A1, BTN3A2, BTN3A3, BUB3, C10orf95, C11orf52, C11orf87, C14orf119, C14orf93, C15orf61, C16orf54, C19orf25, C19orf38, C19orf47, C1QA, C1QB, C1QBP, C1QC, C1orf116, C1orf74, C2CD4A, C2CD4B, C3AR1, C5AR1, C5AR2, C9orf40, CA4, CAB39L, CABYR, CACHD1, CACNA1D, CACNB4, CALHM6, CAMK2D, CAMSAP2, CAPS, CAPS2, CARD16, CARD19, CARD9, CARF, CASD1, CASK, CASP1, CASP10, CASP5, CASS4, CBFA2T2, CBR1, CBR3, CBX5, CCDC157, CCDC159, CCDC183, CCDC47, CCDC9B, CCL11, CCL13, CCL18, CCL19, CCL2, CCL22, CCL23, CCL3, CCL3L1, CCL4, CCL4L2, CCL5, CCL8, CCN4, CCNA2, CCNB1, CCNB2, CCNI2, CCNQ, CCR1, CCR10, CCR2, CCR3, CCR4, CCR5, CCR7, CCR8, CCSER1, CCSER2, CD101, CD14, CD163, CD163L1, CD180, CD19, CD1B, CD1D, CD2, CD200R1, CD209, CD22, CD226, CD244, CD247, CD27, CD274, CD28, CD300A, CD300C, CD300LF, CD33, CD37, CD38, CD3D, CD3E, CD3G, CD4, CD40, CD40LG, CD48, CD52, CD53, CD6, CD69, CD7, CD70, CD74, CD79A, CD79B, CD80, CD84, CD86, CD8A, CD96, CDC16, CDC20, CDC25B, CDC42BPA, CDC42EP1, CDC45, CDC6, CDCA3, CDCA4, CDCA5, CDCA8, CDH1, CDH12, CDH17, CDK11A, CDK19, CDK4, CDK6, CDKL1, CDNF, CDON, CDT1, CEACAM3, CEACAM4, CEBPD, CEBPE, CEL, CENPA, CENPL, CENPM, CENPO, CEP112, CEP126, CEP250, CEP290, CEP63, CEP68, CES1, CFAP119, CFAP157, CFAP61, CFD, CFDP1, CFP, CGAS, CGN, CGNL1, CHAC1, CHAC2, CHAF1B, CHCHD2, CHCHD7, CHD2, CHD4, CHD6, CHD7, CHI3L2, CHMP2A, CHMP4B, CHRNA7, CHST2, CHST5, CHTF8, CIAPIN1, CIBAR2, CIITA, CILK1, CILP2, CIMAP1B, CIRBP, CIRSR, CITED2, CKS1B, CKS2, CLASP1, CLDN7, CLEC10A, CLEC12A, CLEC18C, CLEC4A, CLEC4D, CLEC4E, CLEC6A, CLEC7A, CLEC9A, CLK1, CLPP, CLSTN1, CLSTN2, CLTRN, CLU, CLVS1, CLYBL, CMKLR1, CMPK2, CMTM2, CMYA5, CNGA1, CNOT2, CNOT6L, CNOT9, COBLL1, COL23A1, COL9A3, COLGALT1, COMTD1, COPE, COPS3, COQ4, CORO1A, CORO2B, COTL1, COX19, COX6C, COX8A, CPA3, CPEB2, CPEB3, CPNE5, CPVL, CR1, CR2, CRB3, CREB3, CRPPA, CRTAM, CSDE1, CSF1, CSF1R, CSF2, CSF2RA, CSF2RB, CSF3, CSF3R, CSNK1G2, CSNK2A2, CST7, CTAGE9, CTDSPL, CTLA4, CTNNBL1, CTSC, CTSG, CTSW, CTU2, CUL1, CUL3, CUL4A, CUL4B, CXCL1, CXCL10, CXCL11, CXCL13, CXCL16, CXCL2, CXCL3, CXCL6, CXCL8, CXCL9, CXCR1, CXCR2, CXCR5, CXCR6, CXXC4, CYB561A3, CYB561D2, CYB5R2, CYBB, CYP3A4, CYP3A7, CYRIA, CYSLTR1, CYSLTR2, CYTH4, CYTIP, DAAM1, DAPK2, DAPP1, DAXX, DBF4B, DCANP1, DCBLD1, DCTN3, DCTPP1, DCUN1D5, DCX, DDAH1, DDHD2, DDIT3, DDT, DDTL, DDX27, DDX28, DDX39A, DDX42, DDX6, DDX60, DEFB4A, DENND11, DERL3, DESI1, DHFR, DHFR2, DHX16, DIRAS2, DLL1, DMAC1, DNAAF1, DNAH12, DNAI4, DNAJB2, DNAJC13, DNAJC14, DNAJC2, DNAJC3, DNAJC6, DNASE1, DNASE1L3, DNASE2, DNMBP, DNMT1, DNPEP, DOCK2, DOCK8, DOCK9, DOK2, DOK3, DOK7, DOLK, DOLPP1, DOP1A, DPEP2, DPEP3, DPH2, DPH7, DPY19L4, DPYSL2, DR1, DRD2, DSP, DST, DSTYK, DTNA, DTYMK, DUS3L, DUSP1, DUSP16, DUSP19, DUSP2, DUSP23, DUSP7, DUT, DYNC1I2, DYNC1LI2, DYNC2I2, DYNLT3, DYNLT4, DYRK1A, DZIP3, E2F4, EBAG9, EBI3, ECE2, EEF2K, EEPD1, EGFL6, EHBP1, EHD1, EHD4, EIF3H, EIF3K, EIF4A3, EIF4EBP2, EIF4G3, EIF5A, EIF5AL1, EIF5B, EIPR1, ELF5, ELK1, EMC2, EMC6, EMC8, EMC9, EMILIN2, EML5, EML6, ENPP1, ENTR1, ENTREP3, EOMES, EPB41L1, EPC2, EPCAM, EPSTI1, ERBB3, ERCC5, ERICH5, ESRP1, ESYT2, ETAA1, ETV7, EVI2A, EVI2B, EVPL, EXOC4, EXOSC3, EYS, F10, F3, F8A1, FADD, FAM117B, FAM124A, FAM13A, FAM162B, FAM168B, FAM186B, FAM20A, FAM20B, FAM234A, FAM3C, FAM78A, FANCE, FANCG, FARP1, FARS2, FAS, FASLG, FAXDC2, FBXO11, FBXO22, FBXO24, FBXO6, FBXW9, FCAR, FCER1G, FCGR1A, FCGR2A, FCGR2B, FCGR2C, FCGR3A, FCGR3B, FCMR, FCN1, FCRL1, FCRL2, FCRL3, FCRL5, FCRL6, FCRLA, FERMT3, FFAR2, FFAR3, FFAR4, FGD2, FGFR2, FGFR3, FGL2, FGR, FHIT, FIRRM, FLAD1, FLCN, FLI1, FLT3LG, FMNL1, FMO1, FMO4, FNBP1L, FNDC3B, FOLR2, FOXN3, FOXO3, FOXO3B, FOXO4, FOXP3, FOXRED1, FPGS, FPR1, FPR2, FPR3, FREM2, FRMD3, FRMPD1, FSTL4, FTSJ1, FUNDC1, FUZ, FXN, FXR1, FYB1, GABARAPL1, GAL, GALNT4, GAPDHS, GARIN2, GAS2, GAS2L1, GATA1, GATAD1, GATC, GBA1, GBE1, GBP1, GBP4, GBP5, GCNT3, GCOM1, GCSH, GDPD5, GEMIN4, GEMIN7, GET3, GFI1, GGT7, GIGYF2, GIMAP1, GIMAP5, GIMAP6, GIMAP7, GINS1, GJD3, GLG1, GLIPR2, GLMP, GMFG, GMNN, GMPPB, GNB3, GNGT2, GNLY, GNRHR, GOLGA4, GOLGB1, GOLT1A, GON7, GPAT4, GPBP1, GPN3, GPR141, GPR15, GPR155, GPR156, GPR171, GPR174, GPR179, GPR18, GPR183, GPR25, GPR34, GPR65, GPR68, GPR84, GPRASP1, GRAP2, GRHPR, GRIP1, GRIP2, GRK6, GRP, GSDMB, GSDMC, GSDMD, GSE1, GSK3B, GTF2F2, GTF2H4, GTF2I, GTF2IRD2, GTF2IRD2B, GTPBP8, GTSE1, GUK1, GXYLT1, GZMA, GZMB, GZMH, GZMK, GZMM, H1-0, H2AC14, H2AC25, H2AX, H2AZ1, H3C8, H6PD, HABP4, HAPLN3, HASPIN, HAUS5, HAUS7, HAVCR2, HBA1, HBA2, HBB, HCAR2, HCAR3, HCK, HCLS1, HCST, HDAC11, HDAC3, HDC, HDHD2, HDHD5, HECA, HELZ, HFE, HHAT, HIBCH, HIRIP3, HK3, HLA-A, HLA-B, HLA-C, HLA-DMA, HLA-DMB, HLA-DOA, HLA-DOB, HLA-DPA1, HLA-DPB1, HLA-DQA1, HLA-DQA2, HLA-DQB1, HLA-DQB2, HLA-DRA, HLA-DRB1, HLA-DRB5, HLA-E, HLA-F, HLA-G, HLF, HMGA1, HMOX1, HNRNPF, HNRNPH3, HNRNPUL2, HOOK1, HOOK3, HOXB13, HPS1, HPS6, HRH2, HRH4, HROB, HS3ST3B1, HSD3B7, HSP90AA1, HSPA14, HSPA8, HSPH1, HVCN1, HYAL3, ICA1, ICAM1, ICAM3, ICOS, IDO1, IFI16, IFI27, IFI27L1, IFI30, IFI35, IFI44, IFI44L, IFI6, IFIT1, IFIT2, IFIT3, IFIT5, IFITM1, IFITM3, IFNAR1, IFNG, IFNGR1, IFNLR1, IFRD2, IFT20, IFT38, IFTAP, IGDCC4, IGF1R, IGF2BP2, IGFLR1, IGIP, IGSF10, IGSF6, IKZF1, IL10, IL10RA, IL12RB1, IL12RB2, IL15, IL15RA, IL16, IL18BP, IL18RAP, IL1B, IL1R2, IL1RN, IL21R, IL24, IL27RA, IL2RA, IL2RB, IL40, IL4I1, IL6, IL7, IL7R, IL9R, IMMP2L, INHBB, INO80D, INSC, INSIG2, INSR, INTS5, IPO8, IPPK, IRAG2, IRAK1, IRAK1BP1, IRF1, IRF2BP2, IRF4, IRF7, IRF8, IRF9, ISG15, ISG20, ISL2, ISM2, ITGA2B, ITGA4, ITGAE, ITGAL, ITGAX, ITGB2, ITGB7, ITGB8, ITK, ITLN1, ITM2A, ITPRIPL1, IWS1, IYD, JADE1, JAK2, JAK3, JAKMIP1, JAML, JCHAIN, JMJD1C, JMJD4, JMY, JRKL, JSRP1, JUNB, KANSL1L, KANSL3, KAT6A, KAT8, KATNB1, KBTBD2, KCNA3, KCNAB1, KCNG2, KCNH2, KCNH8, KCNIP3, KCNJ10, KCNJ9, KCNK13, KCNMB3, KCNN3, KCNV2, KDM3A, KDM5A, KDM7A, KIAA0232, KIAA0319L, KIAA1217, KIDINS220, KIF13B, KIF18B, KIF24, KIF26A, KIF3B, KIFAP3, KIFC1, KIR2DL3, KIR2DL4, KIR3DL2, KLF1, KLF12, KLF2, KLF3, KLF4, KLHDC1, KLHDC7B, KLHL18, KLHL24, KLHL6, KLRB1, KLRC1, KLRD1, KLRK1, KMT2A, KMT2C, KMT2E, KMT5B, KPNA2, KRABD5, KRIT1, KRT1, KRT23, KTI12, KTN1, KYNU, L3MBTL3, LACC1, LAG3, LAIR1, LAIR2, LAMP3, LAMTOR1, LAMTOR3, LAP3, LAPTM5, LAX1, LCA5, LCP1, LCP2, LDHAL6B, LGALS12, LGALS3, LGALS9, LGALSL, LGMN, LGR5, LILRA1, LILRA2, LILRA3, LILRA4, LILRA5, LILRA6, LILRB1, LILRB2, LILRB3, LILRB4, LILRB5, LIMD2, LLGL1, LMF2, LMO7, LMOD3, LNX1, LNX2, LPP, LRBA, LRFN4, LRP1, LRP10, LRP2BP, LRP6, LRR1, LRRC2, LRRC23, LRRC25, LRRC59, LRRFIP1, LRWD1, LSM10, LSM2, LSMEM1, LSP1, LST1, LTA, LTB, LUC7L2, LY86, LY9, LYL1, LYPD5, LYSMD2, MAB21L3, MACC1, MACF1, MACO1, MACROD2, MAD2L1BP, MADD, MAGI1, MAL, MAML3, MAOB, MAP1LC3C, MAP3K8, MAP4K1, MAP6, MAP6D1, MAPKAPK3, MARF1, MBD5, MBNL2, MCF2L, MCM10, MCM2, MCM5, MCOLN1, MCUB, MED13, MED13L, MED19, MED27, MEF2B, MEFV, MEI1, MEOX1, MESP1, MESP2, METTL18, MFNG, MFSD6, MGA, MGAT1, MGAT4A, MICB, MID1IP1, MIF, MIF4GD, MKLN1, MKRN1, MLH3, MLX, MMP1, MMP12, MMP23B, MMP24, MMP25, MMP3, MNDA, MOB1B, MOB3B, MOCOS, MORC2, MPEG1, MPHOSPH10, MPHOSPH8, MPPED2, MPV17L2, MRC1, MRFAP1L1, MROH7, MRPL11, MRPL2, MRPL38, MRPL4, MRPL43, MRPL49, MRPL55, MRPS12, MRPS18A, MRPS2, MRPS26, MRPS30, MS4A1, MS4A4A, MS4A6A, MS4A7, MSI1, MSR1, MST1, MTCH1, MTCL2, MTFP1, MTIF3, MTSS1, MTX3, MUC2, MUC20, MUC4, MUS81, MX1, MXI1, MYCN, MYD88, MYEOV, MYH7B, MYO10, MYO19, MYO1F, MYO1G, N4BP2L2, NAA10, NAALAD2, NAALADL2, NACA, NACA2, NACC2, NALCN, NANOS1, NANS, NAXD, NBR1, NCBP2, NCF1, NCF2, NCF4, NCK2, NCKAP1L, NCMAP, NCOA3, NCR1, NCR3, NDRG1, NDUFA11, NDUFA5, NDUFA9, NDUFB6, NDUFS7, NDUFS8, NEBL, NECAP2, NEDD4L, NEK9, NEMF, NEU3, NFAM1, NFAT5, NFATC3, NFIA, NFKBIA, NFKBID, NFKBIZ, NINJ1, NIPAL3, NIPBL, NKD1, NKG7, NLGN4Y, NLRC3, NLRC5, NLRP7, NME1, NME9, NOAZFP, NOL4L, NOS2, NPB, NPM3, NPR3, NPSR1, NPTXR, NR1D2, NR4A3, NRDE2, NRROS, NRXN3, NSMCE1, NSRP1, NTRK1, NTSR1, NUDT22, NUDT5, NUDT8, NUDT9, NUMA1, NUP188, NUP62, NUP85, NUTM2A, NUTM2F, NXT1, NYNRIN, OAS1, OAS2, OAS3, OASL, OAZ1, OBI1, OBSL1, ODAD4, ODR4, OFD1, OGA, OGG1, OIP5, ORAI1, ORC1, OS9, OSBPL2, OSGIN2, OSM, OTUB1, OTUD7B, P2RY10, P2RY13, P2RY14, P2RY6, P2RY8, PAK2, PAK6, PALM3, PAN3, PARD6B, PARN, PARP12, PARP14, PARP9, PARVG, PATJ, PATL2, PBX1, PBXIP1, PCDH11X, PCGF3, PCMTD1, PCMTD2, PCNA, PCP2, PCYOX1, PDCD1, PDCD1LG2, PDCD2, PDCD2L, PDCD4, PDE11A, PDE4B, PDE6G, PDK4, PDPN, PDS5B, PDZD4, PEAK3, PELI2, PEX39, PF4, PF4V1, PFDN4, PFKP, PFN1, PGA4, PGAM1, PGAM4, PGAM5, PGLYRP1, PGP, PGPEP1, PGRMC2, PHB2, PHC3, PHF14, PHF19, PHF20, PHF20L1, PHF3, PHF5A, PHIP, PHKB, PHLDB3, PIF1, PIGO, PIGR, PIGS, PIGX, PIK3AP1, PIK3CB, PIK3CD, PIK3CG, PIK3R5, PIK3R6, PILRA, PIM2, PIMREG, PIN1, PIN4, PITPNM1, PITX1, PJVK, PKHD1, PKHD1L1, PKMYT1, PKP2, PLA2G2A, PLA2G2D, PLA2G7, PLAAT2, PLAAT4, PLAC8, PLAG1, PLAU, PLCB2, PLD3, PLD4, PLEC, PLEK, PLEKHA5, PLEKHA6, PLEKHB1, PLEKHF1, PLEKHS1, PLGLB2, PLIN3, PLK1, PLSCR1, PLXNB3, PLXNC1, PMEPA1, PML, PMS2, PNN, PNOC, PNP, PNPLA8, POC1A, POLA2, POLD1, POLDIP2, POLE2, POLE3, POLR1C, POLR1H, POLR2G, POLR3GL, POMC, POU2AF1, POU2F1, PPARGC1A, PPBP, PPIG, PPIL1, PPL, PPP1R16B, PPP1R1C, PPP1R3B, PPP2R3A, PPP2R5D, PPP3CA, PPP4R3A, PPP6R3, PRAC2, PRADC1, PRC1, PRDM1, PRDM4, PRDM8, PRDX2, PRDX4, PRELID1, PRF1, PRKAR2B, PRKCA, PRKCB, PRKN, PRMT1, PRMT5, PROC, PROK2, PRPF19, PRPF4, PRPF40B, PRPS1L1, PRR16, PRR7, PRRC2C, PSAT1, PSCA, PSD2, PSMA5, PSMA6, PSMB10, PSMB4, PSMB8, PSMB9, PSMD3, PSMD8, PSMD9, PSME1, PSME2, PSMG4, PSRC1, PSTPIP1, PTAFR, PTCRA, PTGDR, PTGDS, PTGES2, PTGR2, PTGS2, PTK2, PTK7, PTPN12, PTPN22, PTPN7, PTPRC, PTPRCAP, PTPRN2, PTRH1, PTRHD1, PUM1, PUM2, PURB, PUSL1, PVRIG, PWWP3B, PYHIN1, QPCTL, RAB11FIP2, RAB13, RAB21, RAB22A, RAB32, RAB33A, RAB35, RAB3D, RAB3GAP1, RAB3IP, RAB40B, RAB42, RAB43, RAB5A, RAB5B, RAB5C, RAB7A, RABEP2, RABEPK, RAC2, RACGAP1, RAD1, RAD50, RAD51, RADX, RAET1E, RALGAPB, RAN, RAPGEF2, RASAL3, RASGRP1, RASGRP4, RASL11A, RASSF6, RB1CC1, RBAK, RBBP6, RBCK1, RBM14, RBM19, RBM20, RBM26, RBM39, RBM6, RBPJ, RC3H1, RCC1, RCE1, RCSD1, RDH10, REC8, REEP1, REEP4, RELB, RELT, RETREG3, RFC5, RGL4, RGN, RGPD1, RGS1, RGS14, RGS18, RHBDD3, RHEBL1, RHEX, RHOG, RHOH, RHOU, RIDA, RIGI, RIPOR3, RITA1, RLIM, RMND5A, RNASE6, RNASEH2A, RNASEL, RNF103, RNF126, RNF128, RNF146, RNF166, RNF170, RNF19B, RNF213, RNF222, RNF31, RNF32, RNF41, RNF6, RNH1, ROBO3, ROPN1B, ROPN1L, RP9, RPL10, RPL11, RPL18A, RPL22, RPL7, RPP25L, RPP38, RPS10, RPS20, RPS6, RPS6KA4, RPS6KA6, RPS6KB2, RPSA2, RPUSD2, RRM2B, RRN3, RRP15, RS1, RSAD2, RSF1, RSRC2, RTCB, RTN4R, RTP4, RUSC1, RYBP, S100A12, S100A8, S100A9, S100B, S1PR4, SAC3D1, SACK1D, SAFB2, SAMD12, SAMD9L, SAMHD1, SAMSN1, SASH3, SATB1, SATL1, SBF2, SBNO2, SCAPER, SCARB2, SCARF1, SCD5, SCIMP, SCLY, SCN9A, SCO2, SDAD1, SDC4, SDCBP, SDHAF1, SDS, SEC13, SEC14L4, SEC61G, SEC62, SEC63, SECISBP2L, SECTM1, SEL1L3, SELL, SELPLG, SEMA3C, SEMA5A, SENP3, SEPSECS, SERINC1, SERPINA4, SERPINB9, SERTAD2, SESN3, SETD2, SEZ6L2, SF3B5, SGK2, SGTA, SH2B3, SH2D1A, SH2D3C, SH3BGR, SH3BGRL2, SH3BP4, SH3D19, SHANK2, SHFL, SHISAL2A, SIGLEC1, SIGLEC10, SIGLEC11, SIGLEC12, SIGLEC14, SIGLEC5, SIGLEC6, SIGLEC7, SIGLEC8, SIGLEC9, SIGMAR1, SIRPB2, SIRPG, SIVA1, SKIC8, SLA, SLA2, SLAMF1, SLAMF7, SLAMF8, SLC12A6, SLC15A3, SLC24A1, SLC25A11, SLC25A22, SLC25A39, SLC25A46, SLC25A5, SLC26A2, SLC28A2, SLC2A5, SLC2A6, SLC31A1, SLC31A2, SLC35A4, SLC37A2, SLC37A3, SLC38A1, SLC38A11, SLC38A4, SLC38A5, SLC39A10, SLC39A3, SLC45A2, SLC51A, SLC6A9, SLC7A7, SLC9A7, SLC9C1, SLCO2B1, SLTM, SMAD3, SMAP2, SMG7, SMIM12, SMTNL1, SMURF1, SNAI3, SNAP47, SNRNP40, SNRPB, SNRPC, SNTB1, SNX11, SNX20, SNX25, SOCS1, SOCS3, SON, SORBS2, SORL1, SOS2, SOWAHD, SOX18, SOX30, SOX4, SOX6, SP140, SPC24, SPDYA, SPG7, SPI1, SPN, SPOCK2, SPRED3, SPTBN5, SQOR, SREK1, SRGN, SRSF2, SRSF5, SRSF7, SRSF8, SSTR2, SSTR3, ST8SIA4, STAB1, STAP1, STARD13, STARD8, STAT1, STAT4, STAU1, STAU2, STBD1, STIL, STIMATE, STING1, STK39, STOML2, STON2, STX10, STX11, SUCNR1, SUCO, SUGT1, SUN1, SURF4, SUV39H1, SYF2, SYNGR2, SYT7, TACC1, TACC2, TAF15, TAF6L, TAGAP, TAGLN2, TAP1, TAP2, TAPBP, TAPBPL, TAPT1, TARDBP, TARP, TARS3, TASL, TBC1D10A, TBC1D10C, TBC1D2, TBC1D4, TBC1D5, TBCC, TBL1XR1, TBP, TBX21, TCAF2, TCEAL4, TCF19, TCIRG1, TCL1A, TCN1, TDO2, TDRD3, TDRD7, TEAD1, TEC, TEDC2, TERF1, TERF2IP, TESPA1, TEX101, TFCP2, TFEC, TGFA, TGM2, TGOLN2, THADA, THAP11, THAP4, THAP9, THEMIS, THEMIS2, THOP1, THRB, TIFA, TIFAB, TIGIT, TIMM29, TIMM44, TIMM50, TIPE2, TK1, TKT, TLCD3A, TLK1, TLR1, TLR10, TLR8, TMC7, TMC8, TMCC1, TMED6, TMEM109, TMEM131, TMEM138, TMEM150C, TMEM165, TMEM181, TMEM183A, TMEM192, TMEM200A, TMEM216, TMEM218, TMEM223, TMEM231, TMEM232, TMEM242, TMEM26, TMEM273, TMEM63C, TMEM65, TMEM87B, TMIGD2, TMOD4, TMPRSS13, TMPRSS5, TNF, TNFAIP1, TNFAIP2, TNFRSF13C, TNFRSF14, TNFRSF17, TNFRSF18, TNFRSF1B, TNFRSF4, TNFRSF6B, TNFRSF8, TNFRSF9, TNFSF13B, TNFSF14, TNIK, TNIP3, TNNC2, TNNI3, TNRC6A, TOGARAM2, TOMM22, TOP1MT, TOP2B, TOR2A, TOR3A, TOR4A, TPGS1, TPGS2, TPH1, TPSAB1, TPSB2, TPSD1, TRAF3IP3, TRAF5, TRAIP, TRAK1, TRAT1, TREH, TREM2, TREX1, TRIM14, TRIM21, TRIM22, TRIM24, TRIM26, TRIM27, TRIM40, TRIM47, TRIM74, TRIP11, TRMT9B, TROAP, TRPV2, TSGA10, TSHZ1, TSPAN11, TSPAN17, TSPAN4, TSPO, TSPYL2, TSR2, TSSK1B, TTC21A, TTC24, TTC3, TTC5, TTC9, TTC9C, TTLL2, TTLL6, TTPAL, TUBA1B, TUBA1C, TUBB, TUBB4B, TUBG1, TUG1, TULP4, TUT7, TXNDC5, TYMP, TYMS, TYROBP, TYW1, U2SURP, UACA, UBA7, UBAC1, UBASH3A, UBD, UBE2H, UBE2L6, UBE2S, UBE2T, UBE4A, UBE4B, UBL3, UBL4A, UBN2, UBR3, UBR5, UBTF, UCP2, UFD1, UFL1, UGGT1, UHRF1, UNC13D, UNC93B1, UPF2, UPF3A, UQCRB, USF3, USP18, USP34, USP37, USP40, USP47, USP7, USP9X, USPL1, UTP3, UTP4, VAMP5, VAV1, VCPIP1, VGLL4, VMA22, VMO1, VN1R1, VNN2, VOPP1, VPREB3, VPS13D, VPS37C, VPS41, VPS54, VSIG10, VSIG4, VSIR, VSTM1, VWA8, WARS1, WAS, WASHC3, WASL, WBP4, WDFY3, WDFY4, WDR18, WDR33, WDR35, WDR62, WDR73, WDR76, WDR86, WFDC10B, WIF1, WLS, WNK1, WNT2, WNT8B, WRAP53, WWP1, XAF1, XCL2, XIAP, XRCC3, XYLT1, YIF1A, YIF1B, YLPM1, YPEL1, YTHDC1, YTHDF3, ZAP70, ZBED11, ZBED2, ZBP1, ZBTB10, ZBTB32, ZBTB5, ZC3H11A, ZC3H12D, ZC3H13, ZC3H6, ZC3H7A, ZC3H8, ZC3HAV1L, ZCCHC14, ZCWPW1, ZCWPW2, ZDHHC12, ZDHHC17, ZFHX3, ZFP28, ZFP62, ZIC5, ZKSCAN1, ZKSCAN2, ZKSCAN5, ZMAT1, ZMAT4, ZMYM2, ZMYND15, ZMYND19, ZMYND8, ZNF10, ZNF112, ZNF12, ZNF141, ZNF146, ZNF18, ZNF182, ZNF19, ZNF197, ZNF207, ZNF212, ZNF224, ZNF23, ZNF233, ZNF250, ZNF263, ZNF268, ZNF277, ZNF284, ZNF292, ZNF3, ZNF33A, ZNF34, ZNF37A, ZNF394, ZNF404, ZNF429, ZNF445, ZNF467, ZNF471, ZNF483, ZNF490, ZNF514, ZNF517, ZNF547, ZNF548, ZNF584, ZNF605, ZNF608, ZNF629, ZNF638, ZNF652, ZNF677, ZNF683, ZNF696, ZNF697, ZNF7, ZNF704, ZNF711, ZNF713, ZNF721, ZNF737, ZNF766, ZNF771, ZNF780A, ZNF805, ZNF808, ZNF831, ZNF84, ZNF846, ZNF862, ZNF91, ZNRD2, ZRANB1, ZRSR2, ZSCAN20, ZSCAN21, ZSCAN29, ZSCAN5B

Column: aging-16-205363-s002.xlsx-UCS-id
Genes (253): ABAT, ACAP1, ACP5, ACVR2B, AIFM2, AIM2, ALLC, APOBEC3G, APOL1, APOL2, APOL3, APOL6, ARHGAP45, ARPC1B, ARPC5, ATP6V0E1, ATP8B3, B2M, BATF, BTN3A1, BTN3A2, BTN3A3, C1R, CARD16, CASP7, CCDC150, CCDC8, CCL18, CCL5, CD2, CD274, CD38, CD3D, CD70, CELF5, CHI3L2, CHST10, CIMAP1B, CLASP1, CLEC2B, CMPK2, CNBD2, COQ2, CORO1A, CRTAM, CSAG3, CST7, CTSW, CXCL13, CXCR3, CXCR6, DDX25, DDX60, DDX60L, DHRSX, DHX35, DLGAP4, DTX3L, DUSP26, EDEM1, ELF4, EMC3, ETV7, FAM168B, FAM171A2, FARP1, FASTKD2, FBXO39, FFAR4, FOXJ3, GADD45B, GBP1, GCH1, GCNA, GNA15, GPATCH1, GTF2IRD1, GZMA, GZMB, HELZ2, HERC6, HEXB, HFE, HIF3A, HLA-A, HLA-B, HLA-C, HLA-E, HLA-F, HLA-G, HOXA2, HSPB6, ICOS, IFI16, IFI27, IFI35, IFI44, IFI44L, IFI6, IFIH1, IFIT1, IFIT2, IFIT3, IFIT5, IFITM1, IFITM3, IFNB1, IFT52, IGF2, IL15, IL1R2, IL2RA, IL2RB, IPO5, IRF1, IRF7, IRF9, ISG15, ISG20, JADE2, JRK, KCNK6, KCNMB3, KLRK1, LCP1, LGALS9, LMAN2, LRRC26, LRRC8E, MAPRE1, MATK, MBD2, MCUB, MDM4, MED12, MED7, METRN, MICB, MIPOL1, MLKL, MLPH, MMP12, MSANTD2, MT2A, MTF2, MTNAP1, MX1, MYD88, MYO1G, NAT1, NKAIN4, NKG7, NLRC5, NMI, NOG, NT5E, NUDT18, OAS1, OAS2, OAS3, OASL, OSTF1, PARP10, PARP12, PARP14, PARP9, PATL2, PHF11, PIGR, PIP4K2B, PLAAT4, PLCXD1, PLSCR1, PPP3CC, PPP5C, PRF1, PRRG4, PRXL2C, PSMB8, PSMB9, PSME2, PSTPIP2, PTGS2, PTPRT, RAB27A, RAC2, RASGEF1A, RBM39, RHOV, RIGI, RMC1, RPRD1B, RSAD2, RTP4, SAMD9, SAMD9L, SGCG, SHFL, SHISA2, SHROOM1, SIT1, SLC15A3, SLC7A9, SLIT1, SOX11, SP100, SP110, SP140, SPATA25, SPEG, SQSTM1, SRSF6, STAT1, STOM, TAP1, TAP2, TARBP1, TBKBP1, TCF7, TDRD7, TIGIT, TNFAIP8, TNFRSF10A, TNFRSF18, TNIP3, TRIM14, TRIM21, TRIM22, TRIM45, TRIM71, TTLL4, TYMP, UBA7, UBE2A, UBE2L6, ULBP2, UNC93B1, USP18, WASF3, XAF1, ZBP1, ZC3HAV1, ZIC5, ZNF256, ZNF335, ZNF471, ZNF473, ZNF565, ZNF582, ZNF667, ZNF8, ZNHIT6, ZSCAN18
